Paper: PMC5358779
Gene lists read by software from the paper's tables and supplementary files (Rummagene). Names were converted to human gene symbols, whatever the organism studied; row order is not kept.

Column: pone.0173817.s003.docx-0-mRNA_species
Caption: expressed at significant levels in duodenal samples of patients at acute stage of disease (**S1 Table**)  Expression levels of mRNAs for miR-146a target genes, chemokines and inflammatory cytokines in duodenal biopsies at acute compared to convalescent stage of disease in patients with Vibrio cholerae O1 infection.(DOCX)  Click here for additional data file
Genes (10): IL6 CXCL11 CXCL9 CARD10 IL18 CX3CL1 IL17A CXCL10 IRAK1 TRAF6
